Paper: PMC8843735
Source: Rummagene, which extracts columns of genes from supplementary tables. Genes are given as human symbols even where the study used another organism, and not in the table's order.

Column: jci-132-155523-s158.xlsx-KRAS_RAP_Post_LN_v_Pre_DES_950s-Upstream_Regulator
Caption: Supplemental table 7
Genes (863): STAT3 XIAP ANGPT1 KIF1B NFIX GNA12 NFE2L2 NR3C2 TGFBR1 MTDH TAS2R14 RUNX3 MYOCD SF1 PIAS4 HS6ST1 TEAD4 NRP1 RELA NR0B2 NFKBIL1 SGMS1 PPP3CA EIF3E GNB1 TLR7 TNFSF15 SMARCA4 ITGA4 USP8 TAF4 SCD NR1H2 GUSB SETD7 ROCK2 PRL ECE1 HNF4G SPHK1 ABCA2 ADAM10 PPP3CC HDAC10 NOTCH2 SOX1 GNA13 STK38 MOGAT1 KCTD10 BSG E2F3 GFI1B SMPD1 SREBF1 TSHZ3 SKI PKN1 SFTPA1 SEPHS1 MYRF PBX2 P4HTM SLC29A1 F3 MAPKAPK2 CAT IPMK QPCT HAND2 IRF2BP1 PTGS1 NDP MAPK1 APBB1 MYF6 HNF1A P2RY4 PLA2G2A THRA NR3C1 NCOA2 NUPR1 ROR1 HCK SYVN1 PROX1 TSLP TRAF6 IFNW1 C3AR1 PGF TRIM2 PLAGL1 SLC2A2 CCR2 TNFSF12 TRIM72 TNPO2 GSTT1 MAP3K7 BAP1 F2 ACSL4 MAP2K6 PIAS1 CNTF BMP2 ATOH1 TAF9 EOGT NSD2 MAP2K1 ID3 MRTFB PRTN3 PTEN CDK5R1 VDR ADAM12 CCL2 FOXF2 SMARCA2 ID2 ITGA2 DICER1 ACVRL1 NKX2-3 AGT KLF2 BCL3 USP7 PTPN1 KAT2A TSPO UNC5B FGF1 FMR1 PRPF19 ZNF407 CTBP1 CERK SP1 ITCH GPNMB FOXA1 SUZ12 ZNF496 EGLN2 IL13 IRAK2 GNA14 ENTPD1 SULT1E1 NR1I2 EFEMP1 PRKG1 TAF12 RHOA HLTF PTGR2 HSD11B1 PRKN NPC2 TCF12 FKBP5 FOXO1 ERG GMFG NOX4 FSHR NEUROG1 BMP6 CLOCK FOXC2 C5 HTR7 GNAI3 SMARCB1 PPIA C5AR1 ACTN4 CCL18 DPH5 NGFR GNAQ EDN1 NOS2 DPP4 PPIF CDC42 SOX2 RNF41 CCAR1 TFAP2A GSAP SRA1 NOTCH4 MMP2 ESR2 MMD POU2F1 FOXM1 KCNMA1 GATA4 RGS16 ACSS2 KDM3A AIMP1 HDAC4 SNAI1 APOE IKBKB RET INHBB LIPE BUD23 MED14 PLA2G4A ZNF580 MMP12 MYCN GATA2 LOXL1 MB RUNX2 PRKG2 RAC1 PRKAA1 RARG CR1L PTAFR BACE2 HEY2 MED1 DRD5 BPI GJC2 PLK1 MAPK10 RBX1 CCL3 SOAT1 LTA SSC5D PAX3 SCGB1A1 EXT1 RELN ITGB1 ODC1 PHB1 HSF1 TEK PDGFB MAP3K1 HNF4A OTUD7B SMAD7 PIN1 IKZF1 HDAC1 SMAD4 LDB1 KDM5B CD14 CCND1 OTUB1 MRTFA FASN FFAR1 MMP1 PDGFA YARS2 CREB3L3 FGF2 SUCNR1 IRAK1 PF4 HAND1 IFNG F10 FN1 GSK3A DLX6 NPC1 CTSO NOX1 PSMC3IP TWIST2 FOXF1 PPARD GATA1 HIF1A RUNX1 CSF3 GRK5 PPARA NCOA3 CREBZF BMX RARA CCL11 ELK1 SOX9 SHC3 FOXA2 SOD3 BMP10 TEAD2 EGFR PCBP1 CREB1 SNAP23 CEBPB FCER2 MPO ANXA7 ATP2A2 ESR1 ADRB1 CEBPG SRF HM13 NR1H4 HS6ST2 LONP1 SORT1 TNFSF10 ERBB3 JUNB NME1 TWNK KDM6A ZBTB7A ELOC PRKAA2 POMGNT1 KLF15 FA2H SLC13A1 ITGB3 SMARCD3 HMOX1 MAPK3 IL1A GFI1 GTF2H2 TGFB1 PHLPP2 PGR AKAP12 ULBP1 MAFB UHMK1 STS ACSL3 PYCARD PTGER2 ZBTB48 ONECUT1 ENPP2 TNFRSF25 NFAT5 HIC1 ACKR3 RORA CHUK ECE2 SP3 PRKCB TNIK TNFSF11 APOC2 CD40 KLF11 NOSTRIN GPER1 IL6 TNFAIP3 CREM AEBP1 ARID5B PPP1R3A GATAD2B CD244 HOXB8 MAP3K4 RALBP1 HOXD10 FGFR2 WNT3A INSR ACE2 ZNF710 SCP2 LPXN ETV2 ADAM17 VHL MDK PKD1 ATF7 CACNA2D1 NFYA PDGFC MGAT5 STUB1 LDLR FBXW7 IGF1 LIF GRK2 KMT2D DKK3 FAS JUN RNASE2 SLC6A1 NCR3 FOSL1 SENP6 ILK SLC16A2 SETD2 GAL3ST1 ELOB N4BP2L2 HRAS CTLA4 AKT1 GNA15 IFNB1 PTPRR RPSA IRS1 GGCX TYROBP ANO1 TAB1 NRXN1 LGMN NSUN3 CTCF PROC GLI1 TFE3 ETV4 ENTPD7 TWIST1 SLC22A5 ELOVL5 GATA6 TOM1 KLF4 PML IFNGR1 FAM3B CDKN1A PIK3R1 CDK4 CXCL16 LILRB1 LMO2 CSNK1E CFTR TFAP2E TFAP2B CD5 PTPN3 NRG1 CTNNB1 VPS45 SHH LYL1 SLC22A1 TLR2 TGFBR2 CEBPD TTN HMGB1 PPP5C ADGRF5 APOB PPARGC1A HDAC2 HOXB4 NFKBIA SLC5A5 ALKBH1 GFUS RNASEH2A FOXO3 PDGFRA HDAC5 SECISBP2 SIRT3 PFKFB2 NCF1 IL10 SOD1 MTOR PRKCE IL25 STAT5A MEN1 APBA3 ITGAX TRPM2 VKORC1 TEAD3 SFRP2 IHH VPS18 ENG CEBPA CSF1 SLC2A4RG MLXIPL MTM1 AGER IFI16 KLF13 STAT6 GPR18 CYBA EGF NOTCH3 NFATC3 SLC10A1 TNFRSF1A AGPAT2 IL32 MTA2 A4GALT PAK2 FOXA3 NR4A1 BDNF RNF152 PKNOX1 ALB ACVR1 HEYL EGR1 DBP P2RY14 SEMA7A KRAS PLAG1 NUDT6 GPS2 TEAD1 INHBA AHR MYC EPAS1 CTSZ TRAF2 IGF2 USP2 NR2C1 DNMT3A MKNK1 SP110 KSR2 RGS4 ZFP36 TNFRSF1B PRDM16 STAT4 NR1D2 IL1B CCN3 CEACAM1 SLC40A1 HNF1B DLX4 FCGR2A PNPLA2 SNCA CCL1 PSMB11 FOXP3 AKT2 PDGFRB PLA2G5 SCARB1 TLR10 BCL11B GAPDH NKX2-1 KLF5 CUL3 SPDEF CHD4 GABPB1 CTSG ATF5 IRS2 USP39 TGIF1 FGF8 GMNN SLC25A13 NFATC2 RYR1 CXCR1 EBF3 PLG TBX5 TLR3 BCL6 NFKBIB TP73 TCF4 CAMK4 TGFB3 SMAD3 ZGPAT TP53 SOX3 RIPK2 TLR4 TGM2 HGF ELANE SMG6 BMP7 TREM2 ANTXR1 SOX11 RAF1 LRP1 CALHM1 RUNX1T1 SIX3 KITLG DLX1 ELK4 MITF TCF7L2 HOXC8 SAR1B IFNK IDH1 INHA GFPT1 TMSB4X RB1 IL9 BCHE MLYCD POU5F1 MESP2 MYOD1 EIF2AK2 PAK3 FGF21 ATF2 TNF HOXA4 PCK1 LTB4R IL10RB SLC7A11 GNG2 APOH CEBPE LEPR APLNR GDF2 SYT11 AATF NFYC LPL HBEGF ABCB4 TENM1 DDIT3 GDF15 CREBBP AR CXCR4 CHRM4 RIGI SFRP1 RXRA CCN2 TSC22D3 NTRK2 DRD2 CTSC AMBP CUL2 WWTR1 KCNJ9 HDAC6 SPP1 PRKAG3 ASXL1 HOXA9 EP300 ROCK1 GAS6 EAF2 DDX39B PLAT UCHL3 OGA ERBB4 ASCC1 PAM VLDLR VEGFA KCNE3 LRP6 SKP1 NR1H3 SMAD2 KDM3B ARRB1 TP63 ITGAM NR5A2 TERT PELI2 PRDM1 PPM1A MAP3K14 STAT2 BRD2 CD40LG HHEX RXRG MECP2 IL6R HOXD3 RND2 ACOX1 STEAP3 IL26 TGFB2 CDKN2A GABPB2 GPD1 MTTP PPARGC1B RXFP1 PFKFB3 OAS1 SMURF1 NFKBIE MAP2K7 CXCL3 HOXA10 APBA2 TYMP STK38L EVX2 CUX1 MFN2 HMGA1 GDF10 COX4I1 RAD21 YAP1 EZH2 IL1R1 TSC22D1 WBP2 RNASE1 MEF2C TNFRSF6B DKC1 VEGFB STAT5B LEF1 MAPK14 USP19 LEP MAX CCN5 ABCA1 ERBB2 ELF5 DMPK HOXB7 ZBTB20 UBE2I MED16 SIRT1 PPARG YY1 MARCO GDF11 CD300C IFITM1 PTK2 ABCC4 PIK3CA HEY1 RHOB CHI3L1 PTGS2 TGFB1I1 C3 ALOX5 CAPN1 CX3CL1 TLR6 DNMT3B CAV1 LOX FOXO4 SYK OR10J5 PSAT1 NRIP1 ARF3 CD36 ADORA3 PDPK1 CYP19A1 MEOX2 FKBP10 IL11 RXRB IL10RA NOTCH1 ESRRA PRLR FOXN2 IL17A XDH F2R MTA1 MGAT1 CD28 MESP1 CXCL8 FHL2 LY96 RBPJ EHMT1 E2F1 CXCL12 ASIC1 DHCR24 MAP2K3 PTPN9 MSR1 NSUN6 PDX1 CTF1 MIF FOXG1 FOXP1 MDM2 JAK2 NCOA1 FFAR2 ANGPT2
